Paper: PMC9606293
Gene lists read by software from the paper's tables and supplementary files (Rummagene). Names were converted to human gene symbols, whatever the organism studied; row order is not kept.

Column: 41598_2022_22394_MOESM1_ESM.xlsx-Matrix_normalized-Unnamed_1; 41598_2022_22394_MOESM3_ESM.docx-1-Symbol
Caption: on the 7300 Real Time PCR System from Applied Biosystems (Foster City, CA). Tables **S1**  Supplementary Information 1
Genes (21): BAX, BCL2, BDNF, BEX3, CCKAR, CD40, CNTF, CRHBP, CXCR4, FAS, FGF2, FGFR1, FOS, FRS2, FUS, GMFB, HSPB1, IL1R1, IL6ST, MAGED1, TGFB1

Column: 41598_2022_22394_MOESM2_ESM.xlsx-Matrix_normalized-Symbol
Caption: Supplementary Information 2
Genes (11): BDNF, CBLN1, CNTF, FGF9, FLT1, GMFB, GMFG, MEF2C, MT3, NOS3, NTF3
